Paper: PMC8815402
Gene lists read by software from the paper's tables and supplementary files (Rummagene). Names were converted to human gene symbols, whatever the organism studied; row order is not kept.

Column: JEV2-11-e12184-s001.xlsx-1917_Protein_Groups-Gene_names
Caption: processing and presentation were enriched in EVs isolated with the DTT‐ALK method (Supplementary Figure **S3)**  Supporting Information  Click here for additional data file
Genes (1843): PLA2G2A EEF1G ATP6V1E1 PPA1 CTDSPL VPS35 SHANK2 NUBP2 RO60 TXNDC17 TUBA1C GFPT1 RIC8A S100A8 PPP2CB IAH1 TUBA4A PSMA5 ACTR3 RPS6 NPHS2 CTSG VAC14 CHMP4C ADGRG1 APOE COG7 FNTA CKAP5 RPS19 TNK2 CNDP2 CHMP2A USP6NL DENR ANXA7 VASP QNG1 LAMTOR3 CCDC125 CCDC22 PPIA BTD LAMC1 SOD2 VTA1 CPNE4 PSMC1 GMPR BACE2 CKB AP2A2 ATP6V1A PRDX6 HOOK1 PI15 TKFC ALOX15B NID1 MINDY2 GMPPB RAB39B STXBP1 GPX1 UPF1 RAP1A STK26 AP3D1 MGRN1 TBC1D15 RAPGEF3 RBP4 ACTR1A RAB27A UBL3 SCGN DNAJA4 CTSD LCP1 ABRAXAS2 QPRT TMBIM1 SCRN1 FLOT1 TECPR1 NSFL1C TAGLN2 PFKFB2 DDAH1 PALS1 NDFIP1 RARRES2 DOCK5 LYPLA2 YWHAB ANPEP ANO7 APOA4 FBP1 ZDHHC20 CD81 BAG5 NBEAL1 PACS1 ACE2 RAB6A UAP1L1 RAB1A RDX DNPH1 MASP2 VAMP8 AKAP7 HS1BP3 SHMT1 PI16 RPS25 TSG101 PRKCI NME1 SBDS RAB23 ASPSCR1 STX3 LAP3 SYTL1 PCOLCE USP7 ABCE1 TMPRSS2 PSMD4 NHLRC2 RPL18 INPP5A CR1 ALDOB GMDS PRKACB FAH PPP5C CSK PRNP STRADB FAM168A GM2A AKR1B1 STARD10 RACK1 BLMH CCT8 HPN UPK3BL1 FERMT2 HLA-DMB MON2 CYFIP1 AHCYL1 PKM PPCS PAFAH1B2 PLEKHB2 KIRREL1 FAM177A1 NIBAN2 SND1 AKR1A1 STRAP ARL6 TTYH3 BNIP2 RPS6KA3 LAMP2 MYH9 VNN1 BASP1 LGMN DPP4 COL6A1 KIF13B UBE2K C3 PFKP PHGDH CSNK2A2 HINT1 CSE1L CRIM1 SERPINF1 PFKL MUC4 PYGL ADAM10 PLSCR3 OGFOD3 HARS1 EHD3 RAB22A SNX27 CORO1B ELOC PSMC5 HSPB1 TRAPPC3 SMPD1 SMIM22 ESD CEL EIF2S1 MPST HYI LGALS3BP CXADR LMTK2 RHOB GLO1 VPS28 PSCA ARPC5L SMPDL3A STOM MINDY1 CHMP2B SPAST TKT DLGAP4 GLA PLEKHF1 SLC16A1 QPCT VPS13C GSK3B ADSS2 AHNAK RAB10 LUM MDH1 AP1M2 KALRN ATP11B SERPINA6 PNPO EPS8L1 FCGBP VTI1B CPM NT5DC1 PRKAG1 GRTP1 ENOPH1 GCLC AKT1 TBCD PLCG2 RAB3A NAGK CRISPLD1 GRB2 PPP1CA LTF RAB9A GSTM2 PIK3R1 EXOC4 RAP2B SNF8 SERPINB1 PRKACA PDXK RAB11FIP1 IL1R1 BPIFB1 C4B GPRC5B F3 TC2N HEXB TGM2 NCK1 PCMT1 METAP1 LRATD1 PDE8B IGF2R NPHS1 ANXA4 TOGARAM1 NAXE C1orf116 ALDH1A3 SMS PMVK PBLD NRDC NDRG2 MRI1 YWHAQ SDCBP2 CD9 BIN3 PRKAA1 STX2 TWF2 PEBP4 ADAM9 PRDX1 PSPH UBA6 WDR77 STAT3 CYBRD1 GGH VAV3 GSTM1 DPP3 UFC1 PRKAR2A NAPA DNAJB2 FLII TPMT PSMB4 RAP2C RPS3A SLC13A2 CLIC4 RAP1GDS1 ZFYVE19 CLIP1 TP53I3 RPL22 C1RL TTC38 FGG JUP DNAJB1 THSD4 RPL4 COASY SERPINB5 ACTN1 RHOA P2RX4 SNX6 ARL8B MARCKS PSMD1 HRAS SLC44A1 PPP3CA MTMR9 JMJD7 IMPA1 LRRC40 NUDT4 SERPINA7 STXBP5 RGL2 GNS ALDH7A1 UCHL1 FABP5 STK38 TACC1 RALA RPS13 PAK2 UBE2V1 PLBD2 A1BG NT5E VTN PTRHD1 AGL TPT1 PSMB2 GMPR2 EDIL3 ABR RHOQ SHISA4 NT5C2 ARFGAP3 RP2 EPS8 TAB1 RAB24 PA2G4 STK11 RAB8B ANO6 BZW1 SGSH CILP2 MYADM ACLY PLAA NAPRT PSMD6 PSME2 RALGAPB DNPEP DDC OSCAR GALE PROM2 UMOD USP47 RHOG RPS18 FTL SLCO4C1 NUDT5 EEF2 ASAH1 LIN7C RAC1 ABHD17B SLC36A2 PHACTR4 HBD WASF2 SUSD2 ERGIC1 TGM4 ENPEP CLDN5 TMEM176B FAM151A RAB1B RBBP9 CDH1 RAB17 ARSA ALDOC ATIC SMPDL3B MUC5B SLC5A10 VPS37C BPNT1 MYOF TUBB PCYT2 RHCG TMEM256 PEBP1 IARS1 PIP UEVLD ANKIB1 GPX3 SPAG9 COPB2 DDX1 PODXL LRRFIP1 MUC6 MYH14 PSMA3 CP ANXA5 OR51E2 IST1 NECTIN2 RRAS2 AP1B1 PFN2 EXOC3 RNPEP UBE3C PICK1 RALB ENDOD1 PSMD8 ILK GANAB MARVELD3 ARF5 GNB1 LDHA YWHAZ MYO1B PEF1 IRGQ TMEM63A TMC5 CBR1 NARS1 EPN1 IFT27 LRRC57 KLK3 SLC5A12 GNL1 ARL13B PROCR CUL3 STK3 GSTM3 TSPAN14 UBR4 USP9X HLCS SIAE MUC12 STXBP2 NPC2 AP1G2 KLK11 FAM114A1 PURA CTDSP1 SDCBP FAM135A PICALM PGLYRP1 GSR PLEKHA1 PSMA2 SPPL2A SH3BGRL MSMB IMPACT TSPAN4 LYPLAL1 PRDX4 SMIM24 GC RAB3D DUSP3 MAL2 DPP6 NUDT2 ARHGAP29 KNG1 PSAT1 ATP1A1 SLC22A23 RAD23B C9 AFM PLA2G15 UROD SEC13 TSPAN9 TOM1L2 IMPDH2 GET3 XPO7 BGN UNC13B MFGE8 OSBP ITGB8 RETN RAB7A GPRC5A HSPA8 DSTN SERPINA3 HPX ARRDC1 NEB RHOBTB3 PPP6R3 CD2AP PCBD1 EEA1 PEPD LEPROT SLC35F6 MAN2A1 GNG5 HMCN1 EPHX2 MTMR12 NUDC UPK2 CRB3 FH GUSB CD38 SNX5 FKBP1A UBA1 PITPNA RPS15A RPS6KA1 GNG12 YWHAE FKBP3 LIMS1 VCL ARMH3 SLC31A1 FLOT2 CFI NANS TRPM4 CAT EXOC5 CAB39 CDK16 CPQ SCRN2 MAT2B SLC5A2 SLC2A5 MAN2B2 DENND2D GNAI2 ETF1 GAS6 CHMP5 AZU1 TARS1 RHPN2 HUWE1 ADD1 PTGR2 PPP2R5A PGAP6 ARPC1A ALDH1L1 GYS1 RAB15 ACSL4 PGLS RPL8 TRADD CEACAM1 RPL7A RNASE4 S100A11 RRM2B GLOD4 CUL4A SCAMP2 IL6ST PRKCD RAP1GAP HYAL1 CDH11 PLPBP KLC2 B4GAT1 SLC52A3 LCN2 CIAO3 SYNE2 LAMTOR1 COPS7A DARS1 APH1B PTPA ALAD GPX4 ANXA3 VPS52 PSMF1 CRK ACP1 MUC1 EZR CYB561 ITGB1BP1 VPS37D PAPPA2 TPD52 TSN DPYSL3 CHMP6 HMGCS1 LSR STAM2 SYT7 PRCP PLD3 SERPING1 DPT CDC42BPB SYK RAN EIF3B MYG1 ATP6V1D ZDHHC1 IGFBP2 AK1 ENTPD2 MUC13 NEFH DOP1B PRMT5 KLC4 CAP1 DDI2 TRPM8 FGA OXSR1 CAPNS1 PFN1 BST1 HSPG2 CDHR5 RHOF RAB20 VPS37B MXRA8 EFHD2 DDAH2 WWP1 STYK1 CTTN PFAS NIF3L1 SLC26A2 RPL18A INF2 OLFM4 SCARB1 RPH3AL GNAO1 ARFGEF1 SYTL4 SULT2B1 SNX17 ARPC1B ATRN CCT2 INPP4B USP14 COLEC12 COPS3 RAB8A CHMP1B PLIN3 SLC34A2 PTGES3 ENTPD3 EIF4H TMEM184A MCTS1 TACSTD2 GMPPA GPRC5C GAMT RHEB GRB7 MAN2B1 BHMT TTLL12 SPINT1 ARL1 PTPRG HGS IGSF8 CFHR1 COPS5 LCAT ALDH16A1 OPLAH NFASC TMED10 RSU1 PRKD1 SKP1 PITPNB GNPDA2 RNASE2 PSMD11 EEF1D STAT6 FARSA LILRA5 S100A9 MTHFD1 GBE1 G6PD CLIC1 COL15A1 SORD ICA1 COMT SLC23A1 GDI1 ARAF DNAJA1 PTER GLTP GIPC1 ARF6 SUGT1 H4C1 SLK PPP2CA CRTAC1 GBF1 RRAS ANTXR2 PDE8A SERPINB6 SLC22A3 FKBP15 GEM SEMA5A PAIP1 SLC12A3 LDHB LPL ATG5 USP5 SLC4A4 GNA11 GDI2 RAB25 CLIC6 SLC35F2 PPM1H MYO1C HSPA12A GNMT PTPRF SCARB2 AAK1 SERPINC1 TSPAN6 DNAJC5 CTSA UBE2Z HAGH PAFAH2 KIAA0513 SNX2 BAIAP2 CTNNB1 GRHPR SH3TC1 CHMP1A RAB3B MYO5C GAPDH SYT17 DPP7 UBA7 RAB4A ATP6AP2 PLCD1 MELTF WARS1 LRP2 LBP ACO1 CRYL1 SCFD1 KRIT1 KIF3A SLC17A5 GOLPH3L TAOK1 SLC30A4 TOM1 ALDOA LDHC BDH2 TXNL1 KCTD14 PSMA7 ANTXR1 PSMC3 ATP6V0D1 CFH OTUB1 CRISP1 GPS1 SH3GL1 PARVA CFL1 TLN1 LARS1 TTC39A PRDX5 CASP7 KIF15 SLC47A1 PRDX2 SIDT1 XPNPEP1 RAB5C ARPC2 ITPA CD59 TBC1D9B CCT3 NAT1 BLVRB LRBA CD151 PROZ HGSNAT KLC1 CTSH GFUS PGM1 CTSS PAFAH1B3 HSPA2 HINT3 SGSM2 MLPH RUVBL2 SNX18 EIF4G2 GALNT7 PAFAH1B1 PLCB1 NOL3 NEK9 HBB STK10 NAGLU VAMP3 MVD ABI1 UAP1 IPO7 CCM2 PCBP2 NQO2 MTAP UBE2M TIMP1 ATG4B COL4A2 RPS11 PLS3 SI PACSIN2 ANXA9 UPK1A DBNL EHD4 SLC3A2 DAG1 CFL2 RAP1B ATP12A TMEM192 IQGAP2 GGPS1 PTPRO EIF4G1 MAP2K4 CYSTM1 FABP3 TXN ANXA1 MPDZ CLTC PGLYRP2 PHPT1 AP3M1 DIRAS1 PGAM1 ROCK1 CRIP2 PBDC1 SLC46A1 AXL ACTR2 NT5C FBXL20 GNE CCNY TNFAIP2 PHYHD1 TNPO1 XPO1 OCRL CTPS2 HPGD PDLIM5 PITHD1 RPL13 UBTD1 PDE9A SLC22A6 MYH10 PLCB3 PLS1 ABCB1 SERINC1 ELMO3 PACSIN3 CADPS2 PRKCZ CMBL YES1 XPOT PI4KA PCBP1 CBR3 CYFIP2 ADAMTS1 PSMA6 SLC6A14 HEXA ACY1 GPD1L HSP90AA1 TCAF1 CYB5R3 SH3GLB2 HSPA4 DDX6 VPS37A CAPN7 PPT1 MROH1 SGSM3 APOD ATXN10 DCD GP1BA KIF12 RAB27B SCYL2 SLC22A8 MYRIP NEDD4L SERPINA4 RAB35 XPNPEP2 SNAP23 NHSL3 RASEF CAPN1 ARHGDIB UBA3 RAB21 CSTB GART CD248 CAMK2D FCSK CAD EIF5 ADPRS LGALS8 SH2D4A ENOSF1 PLSCR1 ACAT2 CNP VASN CDC50B PLA2G7 DOCK9 FBXO17 NAMPT DYRK2 PSMA1 VDAC1 VPS4A CPNE3 FLNB ARPC3 PLA2R1 PDGFRB NAP1L4 RAB18 PRPS1 RARS1 CAB39L PPME1 PPP2R5E EXOC7 CSPG4 SMAD2 DAB2 PPIB GNA14 CTH ANXA6 BCAM PPP2R5D MYO6 RAB5A CCT6A GLG1 TRIM25 ADH5 COPZ1 QSOX1 ROCK2 ANKFY1 UBE2L3 PPP1R7 HID1 PSMA4 CCS PRKAR2B TF ACP3 PSEN1 UNC45A HEBP2 VAMP2 AMY1A CTNNA1 MOB2 ACP2 TSPAN8 PPP6C SMIM1 TALDO1 WBP2 STK24 KIF5C CALB1 FBXL8 CSNK1G1 PLXNB2 NHERF2 FOLR1 ACE UCHL5 CPPED1 ANGPTL2 LTA4H SYTL3 LANCL1 REPS2 RPS16 DCTN1 CAPN5 FN3K CDC37 PKD2 DCXR SPR ALDH3B1 PDCD6 RPSA LASP1 HTATIP2 LMBRD1 ITCH NEU1 AKAP12 RUVBL1 ARMC9 PNKD VAT1 CRYZ HPRT1 C6orf132 STIP1 KPNB1 TIPRL SLC15A1 TPP1 AKR7A2 ARF4 FKBP4 RALBP1 CD177 MYO1D PRUNE2 LGALS3 GAA PRKG2 CHMP3 WDR48 ACTN4 CASP3 MCF2L APPL2 CACYBP CHMP4B CHMP4A CAPZB ITFG1 SNX9 JCHAIN ZG16B DNAJA2 CHKB TYMP IPO4 TFG SERPINA1 YARS1 SLC11A2 PPM1A BPIFB2 MIF GGCT VPS26A UGP2 FUCA1 PPP1CB ARHGAP27 CHM LRATD2 ATP1B1 ARHGAP1 FNBP1L DHX32 ADK AP1S1 ATP8B1 NAPG AHSA1 TMC4 CAPN6 WIPF2 CCDC6 RAB29 PDZK1IP1 FTH1 NIBAN1 NAE1 MAP2K2 CDC42 AIDA MMS19 SEMG2 PSMD12 ITIH4 UGDH TSPAN3 PSMD10 CC2D1A MAP2K1 RABGAP1 CSNK1G2 EXOC8 HEBP1 RPL6 PTPN9 CLIC3 UBXN6 AP1G1 PYGB DIP2C UCHL3 DPEP1 A2M APPL1 TREH PARD6B WASL GNPNAT1 PSME1 CETP RFFL APEH UBE3B ARPC5 ADGRG2 SRI CD47 ITGAV TTC7B PAICS AFDN NHERF1 COPA TPI1 OTULIN PGM3 CA1 GNAZ DEPTOR RPS20 PYCR3 CNTNAP2 TMEM106B LANCL2 RAB13 YWHAH UBA5 LIFR GNAQ ROBO4 AP2B1 CAPG UPK1B CUL1 SLC12A1 TBC1D10B PREP LRRC47 F11R TJP2 MINK1 FKBP5 TRPV5 NCKAP1 PFKM NCSTN SCIN ITGA3 SYNGR2 RPS8 GSTT1 STK38L SLC29A1 EHD1 COBLL1 EXOC2 NIT1 MANBA CD82 LTBP2 IRF6 PARK7 ALDH1A1 GCN1 ARHGDIA AACS SWAP70 RDH11 VCAM1 CRACR2A AHCY PPP1CC CPVL CIB1 FDPS NAP1L1 VPS25 LSS TOM1L1 AP1M1 CPB1 PRSS8 QDPR ABHD14B MTOR GOT2 GLB1 CTSC MPO HOMER2 CFB SH3BP4 SNX33 SLC7A2 RELA CD46 NXN PMM2 IQGAP1 TRIM47 PANK4 MUC21 CUBN LAMP1 CAPS ZC3HAV1 AMBP STK39 FRK DNM2 DCPH1 TOLLIP RPL15 GNG4 PGD CAMP TTC39C GMFB SLC6A19 GPHN RBP5 PLG STX12 NPEPPS NECTIN4 HSP90AB1 ECPAS PTP4A2 GSK3A VPS36 STAT1 PNP BSPRY MADD AP2M1 CCT4 SLC36A1 CEACAM6 EFNB1 ATP6V1B1 PLSCR4 EGF MAT2A MYO5B SERPINA5 CD14 LRG1 PSAP CRYAB PGC PSMD2 TWF1 GNAI1 COPS2 RTCA FNTB SETD7 PDCD6IP NPNT LYPLA1 GALK1 SHPK PLP2 SCYL1 GALM DYNC1I2 MEAK7 EVPL PPP2R2A FN3KRP MAN2C1 FASN ELAPOR1 RTCB DPYS PTPN11 PIP4K2C SKIC2 RPS2 DUOXA2 GALNS STAP2 MVB12A CARMIL1 PTK7 CAPZA1 DMXL1 EFEMP1 BCAS1 ARCN1 SYTL2 PDCD4 SLC44A2 MARCKSL1 MME TSPAN1 CA4 MSN EPHB4 SLC7A8 CRB2 ADSL CYRIB PRPSAP2 MSRA ASMTL HDHD2 PSMD3 MAPRE1 NDRG1 SERINC5 F2 CMPK1 KCTD12 COPB1 DUOX2 CSNK1A1 RAB5B RDH14 YKT6 IDE RIPOR1 RAB19 PGK1 TBC1D17 IPO5 SNX1 PRPS2 FBLN2 BCR ASL CPNE8 GOT1 GPC4 GOLPH3 SLC2A12 ARHGAP18 MAN1A1 NAPSA DIP2A PSMD13 STEAP2 HBA1 CUL2 ARSB DDR1 SELENBP1 GNAI3 GNA13 TMEM106A TSTD1 STEAP4 RAB14 RAB2A SOD3 GSTZ1 PLAU DYNC1LI2 EPS8L2 APOA1 WASHC4 BKGD KIF5B COPG1 PDCD10 SMO CEACAM5 FUCA2 PKN2 ITGB3 HGD CTSB CACNA2D1 PIGR AGRN GNAS KLK1 ATP9A CLEC14A COL18A1 COPS4 CPE THOP1 PPL TMEM238 CAND1 AKR1C3 ITM2B DNM1L C4A OLA1 CPNE1 PSMB8 TAOK3 SEC14L2 FGB AP2A1 MAPK14 ARHGEF37 DBI MYL6 ATP6V1C1 COPS6 GNPDA1 PROM1 DYNC1LI1 ITGB1 USP8 ABCF3 TES AOX1 ARFGEF2 MTMR6 TBC1D24 WDR1 CA12 NDRG3 GCA MVB12B RAB43 FN1 PSMD5 CCT7 GNA15 EIF3F SCAMP1 CD63 CPN2 SLC5A8 RAB2B TBC1D4 DNASE1 ORM1 COG5 NF2 SSH3 SYPL1 ATP5F1B RAB34 EPS15 EIF4A1 ATP6V0A1 NUTF2 SPINT2 TACC2 CST3 ARPC4 THY1 RABL6 WASHC5 AARS1 EML2 NQO1 DNASE2 UMAD1 VWA5A CSRP1 PSMC2 CYRIA CPZ RABGEF1 GLIPR2 OAS2 COTL1 GALK2 EXOC6B DYNC1H1 SHTN1 SLC5A1 ULK3 VPS9D1 HRG STAMBP CEACAM7 LRSAM1 WDR37 STK25 CRKL ECM1 DDB1 CRISPLD2 GYG1 PPP2R1A AIP APCS PTPN6 PTPRN2 NAGA MEGF8 KLK2 ATP6V1H DIAPH1 BNIPL TRPV6 SLC7A4 GPI UMPS CLDN3 SLC1A1 CDC50A ISOC1 WDFY1 WDR7 NPR3 CC2D1B ELP2 ATP6V0A4 ECHDC1 RNH1 GSTO1 SECTM1 SMIM5 BAG2 C11orf52 TTN SLC26A4 S100A6 PAK4 TCP1 SPART MAPK1 EIF3A PGM2 ASS1 APRT PM20D2 SLAIN2 CTSZ SLC15A2 LYN LAMB2 VPS4B ABHD17C CD44 BLVRA PSMB5 RPS3 MYO1E PRKAR1A RAB11FIP5 BBOX1 RAB6C HLA-DMA GLMP GSS ADGRL1 ABI2 EIF4A2 ANXA11 MMRN2 GLUL CARS1 PRXL2B TM7SF3 HSPH1 B2M CCT5 MCAM PLPP1 CUL5 AQP2 RALGAPA2 RABGGTA HDLBP ARRB1 IDH1 SLC13A3 STX7 NSF LPP AOC1 SERPINF2 RNASET2 EIF6 AP3B1 PTPRJ ALDH9A1 PTTG1IP OSTF1 MYO5A DRG2 AQP1 YWHAG STXBP4 EXOC6 LAMA5 ISLR PTGR1 ATP6AP1 PTPRS PHKB CAPZA2 PATJ GOLGA7 DCTN3 BAIAP2L1 AGTRAP ATG3 MPI RPS4X SFN MGAM ILDR1 ATP8A1 VMO1 ALPL ITGB2 MITD1 CA2 TAOK2 BAX KIF2A ARL3 STXBP6 GUCD1 ACTR1B DIP2B DCAF11 RTN4RL2 GNB2 ENO1 CD55 PSMB1 HNMT EXOC1 SKIC3 EFR3A PTPN13 AHSG NPDC1 PDE4DIP IDI1 ARHGAP6 UPK3A PSMC6 CIAPIN1 PDE11A BROX TMCO4 PTPN23 SEMG1 KRAS USO1 VCP GSTP1 PSMC4 NAXD SLC3A1 RUFY1 CRABP2 VPS26B LPAR3 VPS29 DCTN2 NIT2 PLAT LMAN2 PSMD7 SEC23B MVK TRIM32 SYT1 DSC2 GGT6 ARL15 SERINC3 SLC1A5 CAMK1 SRC MAPK3 IGL AGT AZGP1 GNG7 CRYM SLC44A4 RPS9 ATP6V1B2 CLU SOD1 ARFGEF3 CAPN2 PTGDS PSMB6 LYZ TBC1D10A INPP5E

Column: JEV2-11-e12184-s005.xlsx-OLPMP-Gene_names
Caption: vesicle transport or membrane fusion such as Rab and SNARE family members (Supplementary Figure **S4)**  Supporting Information  Click here for additional data file
Genes (15): PLG CUBN S100A9 MFGE8 ARSA S100A8 TF LPL ANXA1 CPE SH3BP4 PLA2G2A CLU PLA2G15 CTSB

Column: JEV2-11-e12184-s005.xlsx-GPI-anchored-Gene_names
Caption: vesicle transport or membrane fusion such as Rab and SNARE family members (Supplementary Figure **S4)**  Supporting Information  Click here for additional data file
Genes (25): RTN4RL2 GPC4 CD59 FOLR1 CEACAM5 XPNPEP2 UMOD CEACAM7 MELTF CEACAM6 VNN1 DPEP1 CD177 BST1 PRNP CD55 NT5E PSCA CD14 ALPL SMPDL3B CA4 THY1 TREH CPM

Column: JEV2-11-e12184-s005.xlsx-single-pass-Gene_names
Caption: vesicle transport or membrane fusion such as Rab and SNARE family members (Supplementary Figure **S4)**  Supporting Information  Click here for additional data file
Genes (168): MUC1 GLMP MAN2A1 MUC13 ITGAV HPN NCSTN EGF LAMP2 CD46 IGF2R ITGA3 DPP6 B4GAT1 GLG1 VCAM1 ITGB8 PROCR CLIC3 HLA-DMA CD55 MUC21 VAMP2 CR1 TMPRSS2 NFASC CA12 F11R SEMA5A ITM2B ILDR1 SHISA4 ACE2 UPK3A MXRA8 ADAM10 GALNT7 LILRA5 CD248 PODXL NECTIN2 CXADR LAMP1 F3 TACSTD2 MCAM CRB2 CNTNAP2 ELAPOR1 ACE TMEM106B CSPG4 ITFG1 DPP4 CLIC6 EFNB1 CLIC4 SMIM1 DSC2 UPK2 PTK7 SMIM24 IL1R1 SMIM22 COLEC12 ARFGEF3 DDR1 ITGB3 ENPEP IGSF8 PTPRO MYOF NECTIN4 PIGR PTPRF MME ITGB2 UPK3BL1 ATRN NPR3 VAMP3 SYT1 SI CDHR5 FAM151A PRSS8 PTPRG PTPRS PLSCR4 NPDC1 CRB3 SECTM1 NPHS1 SMIM5 CD38 ARMH3 COMT ANPEP STYK1 OSCAR PLA2R1 RDH11 NCKAP1 LSR CRIM1 VASN CEACAM1 LRP2 CDH11 IL6ST CLIC1 PLD3 LRBA PDZK1IP1 BCAM GGT6 PDGFRB KIRREL1 EPHB4 PTPRN2 AXL MGAM PLSCR1 ATP1B1 LMAN2 ADAM9 ACSL4 TMEM106A ITGB1 STX7 TMED10 STX12 MEGF8 BACE2 SLC3A1 CYSTM1 CACNA2D1 SPINT2 PLSCR3 PTPRJ VTI1B PLXNB2 SYT7 OGFOD3 QSOX1 TBC1D9B VAMP8 SUSD2 ANTXR1 ANTXR2 MUC4 CDH1 HLA-DMB GP1BA LIFR BAX SYNE2 MUC12 ATP6AP2 SLC3A2 CD44 ATP6AP1 PTTG1IP STX2 CLEC14A MAN1A1 ACP2 STX3

Column: JEV2-11-e12184-s005.xlsx-multi-pass-Gene_names
Caption: vesicle transport or membrane fusion such as Rab and SNARE family members (Supplementary Figure **S4)**  Supporting Information  Click here for additional data file
Genes (147): SLC13A2 TMEM192 SLC26A2 SLC5A2 AQP1 ATP8A1 SLC6A19 SLC34A2 SLC44A1 SLC26A4 TTYH3 ADGRG1 MAL2 SLC16A1 SLC15A2 P2RX4 SLC7A4 CLDN5 VDAC1 TAOK2 SLC29A1 SLC44A2 SLC7A2 ABCB1 OR51E2 TMEM63A CD47 SLC22A3 ADGRL1 DUOX2 UPK1A TRPV6 SLC30A4 ATP1A1 SERINC5 RHCG SLC5A10 TSPAN6 CD151 SERINC3 SLC2A12 APH1B TMC4 SLC35F2 TMEM238 ENTPD3 SYPL1 SLC44A4 GPRC5C SLC4A4 CD82 AGTRAP SLC52A3 LMBRD1 SLC31A1 SLC2A5 ATP8B1 CD81 ATP6V0A1 AQP2 LMTK2 GPRC5A SLC5A8 ATP6V0A4 TSPAN4 SLC13A3 SLC17A5 PROM2 LEPROT TSPAN14 UPK1B GPRC5B SLC12A1 SPPL2A STEAP2 SMO SLC1A5 ENTPD2 SCAMP2 SLC47A1 TRPM8 SERINC1 CDC50B TRPM4 TMBIM1 SLC5A1 TSPAN3 TMEM256 TMEM184A CD63 PLP2 SIDT1 CYBRD1 TSPAN1 PGAP6 MYADM ATP9A SLCO4C1 SLC7A8 PSEN1 ADGRG2 SLC36A2 TRPV5 SLC6A14 PLPP1 ERGIC1 CD9 SLC22A8 STEAP4 SLC11A2 ATP12A CYB561 SCAMP1 UBR4 SLC15A1 TSPAN9 TSPAN8 SLC1A1 HGSNAT TMC5 SLC5A12 SLC23A1 PKD2 TM7SF3 ATP11B PROM1 NDFIP1 SLC22A6 DUOXA2 TMCO4 ZDHHC20 MARVELD3 CLDN3 SCARB1 SYNGR2 SLC12A3 SLC46A1 LPAR3 SCARB2 ANO6 SLC36A1 SLC22A23 ZDHHC1 SLC35F6 CDC50A ANO7 TMEM176B

Column: JEV2-11-e12184-s005.xlsx-lipid-anchored-Gene_names
Caption: vesicle transport or membrane fusion such as Rab and SNARE family members (Supplementary Figure **S4)**  Supporting Information  Click here for additional data file
Genes (130): RAB20 RAB27A PAFAH2 PICK1 PARK7 PRKACA SRC CHMP3 HRAS RAB35 RALA ARF6 RAB34 RAB3B GNG5 RAB15 DNAJB2 AKAP12 RAB13 RAB2A ALDH3B1 UBL3 HID1 RAB5B CYRIA RAB3D LYN RAP2C RAC1 RAB14 GNA15 ARL13B RALB RAB24 LAMTOR1 CIB1 LRRC57 GNAS RAP2B NIBAN1 MSRA PRKG2 CYRIB RAB22A SNAP23 GNAI1 GNA14 RP2 RHOG RHEB BROX KRAS MARCKSL1 NIBAN2 PHKB TMEM106B ABHD17C RAB8B PRKACB GNG12 PSMC1 DNAJA4 GNAQ DNAJC5 RAP1A RHOQ GNG7 ITGA3 ARF4 PLSCR1 BASP1 RAB6A RAB1B TACC1 CHMP6 RAB19 CNP RAB5C RRAS2 PPM1A RAB17 RAB9A RAB8A INPP5A RAB3A RAB23 GLUL CYB5R3 RRAS RAB5A ABHD17B RAB39B RAB43 RAB25 YES1 AKAP7 GNAI3 GNA11 GNG4 DNAJA2 RHOF RHOB GLIPR2 MARCKS ARL1 RAB29 RAB10 GNAO1 RPL15 ARF5 DIRAS1 PAK2 GNA13 DNAJA1 RAB27B CDC42 GNAZ NOL3 EFR3A YKT6 RHOA RAB2B FLOT2 GNAI2 UCHL1 GOLGA7 CCNY RAB21 RPS8 STOM

Column: JEV2-11-e12184-s005.xlsx-ILPMP-Gene_names
Caption: vesicle transport or membrane fusion such as Rab and SNARE family members (Supplementary Figure **S4)**  Supporting Information  Click here for additional data file
Genes (184): SNX17 SNX27 GPHN EPS15 LIN7C EPN1 MITD1 EEA1 ARCN1 STK10 RDX AP1M2 STXBP6 GIPC1 CLIP1 AZU1 RALBP1 MTMR6 ALOX15B TSG101 ARHGAP27 PLEKHA1 AP2A2 UBXN6 DLGAP4 ATP6V1B2 TBC1D24 PATJ TAOK3 LAMTOR3 SDCBP PRKCZ AAK1 ROCK2 GNPNAT1 CTTN ROCK1 OSBP AP1S1 ARL6 USP8 TNK2 MCF2L SEC23B DNM2 ITCH MPDZ ATP6V1B1 AP2M1 NPHS2 AP3D1 PARVA FKBP1A SNX6 COPG1 CHMP5 LCP1 ADD1 RUFY1 FLOT1 EZR VPS26B SRI VPS37C CDC42BPB EXOC7 LANCL1 BSPRY CHMP2B VPS28 SCGN INPP5E SYTL3 CHMP4A SNX2 PPP3CA HGS SEC13 JUP NHERF1 PACSIN3 MTMR9 CHMP1B LIMS1 VPS4B APPL1 PLCB3 SYT17 CHMP2A GRB7 VPS37D GOLPH3 ATP6V1D S100A6 GEM APPL2 GDI2 MVB12A RAB4A PRKCD TOM1L1 AP3M1 CLTC COPB2 SYTL4 COPB1 DCXR EHD3 PLIN3 ATP6V0D1 ILK CHMP1A RFFL DBNL FNBP1L EHD1 GOLPH3L STAM2 AP1G2 SNX1 MYO1C PLEKHB2 CFL1 AP1B1 VPS37A CADPS2 SORD ARFGAP3 NAPG ANKFY1 AP1G1 VPS35 AP2B1 CAMK2D STXBP1 TLN1 AP1M1 CAP1 PNKD GCA STXBP5 SH3GL1 VPS29 PDCD10 TJP2 SPAST ATG5 VPS4A USP14 ARL3 SNX9 MVB12B NF2 MTOR SNX5 COPZ1 SNX18 VPS26A FERMT2 NAPA RAB11FIP5 CTNNA1 UNC13B RAB7A RACK1 CHMP4C COPA VTA1 KRIT1 CHMP4B AP2A1 NHERF2 SNX33 VPS52 MSN VPS37B AP3B1 TOM1 EHD4 PALS1 SYTL1 PACSIN2 VCL CDK16
